Source: Rummagene, which extracts columns of genes from supplementary tables. Genes are given as human symbols even where the study used another organism, and not in the table's order.

Genes (2371): TIMP3 XPNPEP1 CSMD1 ZFAT CCDC178 RASSF5 PPP2R3A LRRIQ3 RPA1 TSN RFLNB GMFB PLA2G5 CHST9 TMEM125 SLC24A5 FOXA2 ZSWIM2 AGAP4 ID3 BEX2 APMAP DUSP26 NETO1 FBXL7 PIK3R5 ZNF281 ADGRD1 DEFB130A RAB3B LHB CORO6 KCNJ16 PSD3 CLCN5 MEIS2 R3HDM1 TMEM18 MAST3 IPMK TMEM114 ANKRD11 LAMB3 ADRA1D TFAP2B DYNC1I2 PCDH8 CCDC63 RYK EPHA5 DRD5 ANKRD50 NPHP3 CD177 CDH8 TIMP1 DUSP10 OXA1L MTMR14 FOXD2 ISYNA1 MYO3B ASB18 TMEM229A ZIC4 ADRM1 KRTAP23-1 ANO10 GALNT13 FNBP1 RUNX3 FAH ODAD2 RUBCNL GTF2A1L RAB1A MIS18BP1 CALCRL SAMHD1 MID1IP1 ANKRD30A HNMT FEM1A NOS1 SLC38A11 WWOX ENOX1 DENND1A SPOCK1 DOCK1 NRIP1 ALPK1 BNC2 TM9SF2 PALLD COL15A1 ING2 CHRM3 HTR1D SCAPER TNFAIP8 LRRC30 NELL1 KRT31 PSMA4 MAMDC2 AKAP8L ATP9A HAS2 GGTLC2 MYEOV DAPK1 MYO5B FOXL2 CDH18 IMPG1 TMX3 DAB2 PTER CCNL2 EPS8 HLA-C SEMA5A C11orf65 GUCY2F NPAS3 DAO MGLL MIMS1 CYB561 KLHL29 EML2 GTF3C4 HRK SH3KBP1 PRMT2 NMU LMLN PFKP FAM20A BUD13 RGS12 ARHGEF28 KRTAP19-8 PABPC4L TENT5C GAPVD1 KAT6B VASP TBC1D22A ZDHHC21 ZNF521 POSTN LRRTM3 DNAH7 GRID2 C1orf87 WDR41 BICC1 SALL3 PLGLB2 AKAP8 NAF1 CDH11 KCNA5 S100G PHKB CHRNA7 AGA EME1 RASGRF2 TJAP1 FRMD4A FUBP1 GPN1 MBL2 QKI PPP2R2D USP32 TECPR2 CRB2 CSF1R ENTPD1 SPSB4 MEF2A OLFM3 ANKS1B DOT1L KRTAP5-6 BIK RABGAP1L PBDC1 DPY19L3 RBPJ DIAPH1 TRPM3 FZD8 RBMY1J GSTA3 HS3ST3A1 ARHGEF9 FBXL17 HIPK2 PAPSS2 BEND2 MIIP COL2A1 LRIG3 MRM1 GPAT4 GPR20 TMEM243 WDR75 TOM1L1 ENKD1 SYT2 DGKB SPAG17 RAB28 MTM1 MED24 HDAC9 OPA1 ARB2A PGBD5 CRYZL1 ADARB2 ANKFN1 EFHB RAB14 ICE1 CIMIP1 NOC3L VMA21 PNMA3 SPATS2L GPD2 TRAK1 VAT1L CASP12 SLC23A2 F11 PHACTR3 PPP6R2 CLMP MAP3K20 KIF1A SLK SLC68A1 LHPP SPRY4 DSC3 ABCC1 BTBD2 DPP6 CPNE5 ZNF326 RAP2A UNC5D BRINP2 EPPK1 METTL15 CHCHD3 PRLHR NCAM1 PLS1 TLK1 PADI4 TRIM42 ZNF670 ACAA2 ST8SIA4 BCAS1 CBX8 RAD17 TSPEAR EGLN3 KCTD8 ALDH1L2 SDR42E1 DDX25 ZNF507 STT3B RHAG API5 STAC RFLNA SLC2A13 EEF1A1 DACH1 FAM114A2 OPRK1 GAB3 NCR3LG1 CAP2 NIBAN2 PDE1C FUNDC1 PDE4DIP MMP7 SLC35F5 IRX5 SETDB1 SHANK2 PDHA2 CDH4 CPAMD8 MRTFB PABPC5 INTU SASH1 FOXN3 CDH13 AUNIP RALY CIB4 CEBPB OSBPL8 SETBP1 OTOA TENT5D HCCS SEZ6L TMEM170B EVC2 PLXNA4 ASPH NOVA2 HVCN1 KDM5C CNTNAP5 AP1S3 PEG10 C11orf96 KCNK10 MTA1 POF1B HS6ST2 SSR4 PCDH11X CRISPLD2 HTR1F CD109 C3orf80 CORO1A GRM1 PLAC1 COQ5 COP1 CTXN3 KRTAP21-1 TMEM121 FRMD6 OR6Y1 FOXN2 OR1D5 ZNF574 CTRL ING4 RAD51D ZFP64 SLCO3A1 NTM COL13A1 FMN1 RLIM CCN3 SGCG EDEM3 H1-10 IRS1 SHISA9 SLC25A32 PRMT6 ANKRD9 HAPSTR1 NUP50 NRXN1 P2RY10 KCTD15 IKZF2 BCAS4 DMAC1 LTA4H UBE2K SH3PXD2B GABRG1 SPTBN2 UBE2T PPARD ZNG1B RPL19 MAGED1 PRICKLE3 TGFBR3 ZNF556 TIMMDC1 GNPDA1 MTMR9 WASF3 UBE2E1 YAP1 ARID3B CLVS2 EFNB1 PIGN ACKR3 GHITM RANBP3L CSNK2A3 NPY KCNC2 SLC4A3 PLA1A KIAA0930 ARHGAP15 ZMAT4 RAPGEFL1 PRAG1 ARHGAP12 CLINT1 CNTN6 SRGAP3 DTNBP1 LAMP2 NUAK1 NLRP3 SLC10A4 UGT8 EYA2 UBE2G1 AEBP2 FGF20 LHFPL3 SLC22A11 GEM SDK1 TARS1 POU5F2 AGGF1 WNT3A SPRY2 KLF11 C1QTNF9 NRN1 SPHK1 C1orf162 RBFOX3 TNRC6A SLC1A2 PACSIN1 GRM7 MRC2 GSN IRAK1BP1 SLC8A3 SLIT2 HNRNPA1L2 FGF13 RAPGEF2 HBZ CD83 TMEM38B YIPF5 TRAM1 CHL1 SYNE1 CCDC112 LSP1 DCAF12L2 AUTS2 IRX6 BCL11B IGF1R PLAGL1 NFATC1 MOB1A MANEAL RTTN ADGRL1 XKR9 TPRG1 CCDC180 EPB41L5 C11orf21 PODXL KTI12 PLCL1 IQGAP1 EIF5AL1 MAP2K6 MYLK PBX1 OR2J3 WRAP53 SS18 CMTM6 OR2T5 PLEKHB1 PHF12 LIPE WSCD1 RNF144B ZNF444 CXCR5 ZNF517 LRMDA PRR20D PRDM9 CDKAL1 OGDHL RAB32 SAMD3 RASGRP3 C2orf42 ADGRL3 MRPS18A RYBP CNTNAP2 SUDS3 FOXI2 TXNRD2 TNS3 CAPN3 DOCK9 C20orf144 MID1 PPP2R2C EXD3 RCC2 CASQ2 GPR26 NDUFB7 NDFIP2 TRIM24 CYLC2 NSG2 THOC2 HNRNPUL1 HEATR9 CWC27 ARHGAP18 TPD52 C16orf96 LSM12 CRBN ITPR2 UBE4B LRRC55 CDS2 FAM133B SLC47A2 BZW2 EYS ASMT CCDC196 N4BP1 RANBP17 ADAM29 SLC6A17 DIRAS1 MPPED1 SLC35B4 GREM1 BUB3 CA13 MATN4 LEFTY1 RND3 DNTT ZNF423 SOCS7 BNIP5 ABCB4 CACNB2 POU3F4 NTRK3 PGAM4 NONO UNC13D CARD11 ATP2C1 DYRK2 GLT1D1 DUSP4 EMG1 WBP11 TNFRSF13C SNTB1 TAF9 LRRC9 CFAP144 RASL11B TFF2 NOVA1 TSPAN18 DRGX ADCY2 CCNG2 ARHGEF12 FBN2 AKAP6 ITGBL1 EVL AIMP1 KLHL1 TAF3 PSMB2 MOSPD2 STK10 FAM193B EIF3M EPX SLAIN1 TMEM14A SLC6A15 DEK ZNF764 PNPLA4 ANAPC10 TRAM1L1 ABCB11 RBBP7 NKAIN3 MYRIP KCNMA1 CHN1 MORF4L2 CCN6 NEUROG1 LOC100288966 EPC1 FBXW11 KCNT2 KCND2 HNRNPR PWWP3B ARHGEF4 NUDCD1 AMPH FOXP1 LAMB1 PLCB4 NUP35 SLC4A5 GRAMD2B TRIM32 ANO3 NEXN CENPN PCM1 SIM1 SLC13A1 IGF2BP1 SLC7A10 SCAND1 CADPS ADGRL4 KDM5A MFHAS1 EGR4 AMBN FAXC TTC8 TAF1L DMBT1 SCN8A PTCHD4 SLC4A10 SLC5A8 GOLGA7 HTR3A TAFA2 ABRA DAD1 TEX11 MYO1E LAMA1 NUDT12 BCL2L11 IKBIP RPUSD3 TTC14 PSD4 PRKAR2B RALGAPA2 GSG1L MAST4 ZBBX ADGRL2 LYG2 GALNT7 INTS6L S100A7A ZMIZ1 MAD2L1 CTR9 DDX18 DST DLC1 IL22RA1 BTNL9 GTF3C5 CST7 PLPP3 SOX6 RNF19A OTULINL ACSL3 TMEM248 TPK1 DKK2 STAT1 STK11 MANEA ASIC2 MCM5 ZNF703 BLTP3A GLYATL1 UCKL1 SNX13 BANK1 PEX5L RERE PPA1 KRT38 ALG2 SCNN1B ETNPPL PRSS55 ZNF92 CTNNA3 HS6ST1 MTERF1 HOMER2 FST SCML4 AGT NOLC1 NAV2 MRPS30 NOG EDN1 TSEN15 RASSF3 SLC27A3 MECOM LRATD1 IGFBP3 GLRX3 SMIM32 MPRIP TENM2 TFAP2C THSD4 CDON HTR2C CD28 SEMA6D BIN1 BMP15 GCFC2 COL21A1 S100A7 DCC ZNF608 RPH3AL LIMS1 PCSK5 MYT1L MARCHF11 ERI3 GRIN2A DDX53 GSG1 RFFL HIVEP3 OR10G2 STOML2 RASSF9 LRRC7 ATP8B1 SCART1 BMP6 FUOM ING3 SLC27A6 DYDC2 EPHA3 TENM4 MTDH WFDC12 ZSCAN1 MAGI1 SAG ESX1 SORCS3 TMEM267 ZNF207 ABCC12 EGR2 CDK15 TRIM9 WDR37 SRP54 EFNA5 ZBTB20 SEMA6A RPRM BAALC TGM5 CYP7A1 CAMSAP1 PCDH10 RYR3 CELF4 DAPL1 RPL21 SLC25A28 HTR4 GRIN2C PELI2 POGZ CBLC BARD1 GDI2 BRD4 PGBD4 PHACTR1 UNC13C KCNIP4 ZNF648 TWIST2 AIP AR SHOX2 TFCP2L1 DAZ3 PEBP4 STRBP AQR MYO5A ATXN1 SMARCA2 PCDH17 MAF GLIS1 NAALADL2 CACNA2D1 UFC1 AP4S1 BMX ABCF2 ADRA2A MCTP2 PTDSS1 PLCE1 GNLY RFC4 CACNA1A STS RBMS1 IL12A LDB2 DEMA1 CCSER2 NECAB1 RAG2 ITGB1 RXRA CCDC186 PALS2 THADA GATB NRP2 KCNH5 NKX2-2 RBMXL2 EMSY DRD1 ACRV1 RIN2 DCAKD RND1 ADAMTS5 MACROD2 EML1 ENTHD1 OR10R2 HELB CCKAR FSTL5 DIP2B RRAGC USP33 FAT2 ST3GAL4 IL21 CNKSR2 USP51 DOCK11 CDH10 ADPRHL1 KCNH1 RASGEF1A PHTF2 SLC5A11 UTRN LRP1B ARHGAP10 ST8SIA1 PGAM1 FGFR2 PLPPR1 POTED CTLA4 HTATIP2 CRP MYO3A PCDH19 FAM43A MGMT APBA2 EXOC6 GALNT5 TTC29 GALC LMOD2 SLC20A2 ADNP2 KANK1 C14orf180 ABRAXAS2 ABHD12 RBX1 SIAH3 MED13 ASB1 FANCL SLC35D3 HTR1E ELOA2 ARID5B ZNF704 HMGA2 ALG10B ZNF718 CBFA2T3 CWC22 PRPF38B CD209 SPATA31D1 DEFB118 ARSG ABHD5 LSAMP SMIM10L2A PCLO STRIT1 TARDBP RBM12 TPBG CPNE8 CHST11 CNTNAP3B FABP12 ANKRD17 SMYD2 GRM5 OR5T2 F13B MFSD6L RSL24D1 OLIG2 C10orf90 B3GLCT DEPTOR GLB1L3 C12orf42 PLPP4 SGSM1 TAFA3 STXBP6 PJA1 CD93 FGF10 CDK6 ZNF267 EFCAB5 ILF3 NUDT11 PTN GRHPR NR5A2 E2F8 TLE1 CPXM2 EXOG MDFI RFX1 TAF7 XXYLT1 OTC SNAP25 CYREN DDAH2 PNPT1 RBFOX1 SMIM30 BCL11A PRRG2 CFP PDE4D TDRD9 WSB1 MTAP PBOV1 KLHL41 C16orf95 KANSL2 WNT7B KCTD3 USH1C MTRR NKRF ATF4 ADAM12 IFNE REV3L ARAP2 GPR150 AREG DOHH SLC52A3 UBL3 SLITRK6 MYO18A SOX21 KIF16B CDIN1 LGR6 RGS4 ZNF768 KLF4 SLC22A16 BTBD9 EPHB3 FRK PPFIA4 SIL1 SP3 NOMO1 CCL26 SUCLG2 KCNJ6 RIMS1 LRTM3 XIRP2 RNF141 RBMY1B CNOT2 OPRPN FAM20C EPHA4 MTR PKN2 TDRD1 ZNF333 GPR137B RHEB PLP1 MS4A15 ZNF705D SDHAF3 NKX6-1 ELMO1 KCNMB2 MYOC RAB12 LRRN1 TNS1 LAMP1 SPIN4 ZHX1 IWS1 UBE3D NOMO2 MAP3K5 TAF4 KDM4C SIK3 MARCHF1 ACAN UIMC1 FAM135B TECPR1 MAT1A PARP11 ZXDA SATB2 TIAM2 RAB27B HDGFL1 NECTIN1 ZNF438 FHOD3 MBNL3 ACO2 NTN5 GPR176 PRIMA1 C1orf53 NFE2L3 MCM10 IDNK EGR3 TRIP10 KIAA1549 URAD NAPG ZNF716 NDUFV2 GLI2 MAGEA4 PRCD NCBP2 RPS23 ANP32A CNR1 LMBR1 NMBR FAR2 PLXNC1 JAG1 GLUL CCDC59 RNF169 MAGEB2 ATL2 KIF5C SMARCC1 SCG5 QDPR RHOQ EYA4 EPHB1 CSNK1G3 DMRT1 SMIM24 CD160 TRPA1 RPS29 TMEM268 GZMB ZNF621 C16orf78 FAT1 FMR1NB USP4 SPIDR PCP4 RBM39 TNFRSF19 ADGRB3 ME3 SLC25A52 MTNR1B VPS39 ZC4H2 CFAP276 HS3ST2 KANSL3 MTSS1 VPS41 ATG4B CA10 TENT5B NCOA4 RPA4 SPTLC3 FGF4 HDLBP NFAM1 STMN2 KCNA4 C1orf21 LBH AFF2 MAML3 TMEM100 ZNF75D COL1A2 IQCJ HS3ST5 ADGRV1 NDST1 SLC39A11 BBS2 GREM2 FAF1 NT5C2 CTSO PDZRN4 TMEM254 COXFA4 MEF2C PSMG4 STK33 NFIA PPA2 NR3C1 EDIL3 TICRR NANOS1 CASP4 NPTN RBM19 RBP2 PDK3 URB2 ZNF585A LUZP2 NDUFAF6 GBA3 OR2V2 OTOS PAN3 CYP2U1 MN1 BMS1 CCDC171 SLC17A5 ANP32B PRSS54 MKI67 FBXO38 SV2B AGXT2 CYYR1 KLHL32 PWP1 H4C5 TSHZ3 AMBP SLC5A7 NCOR1 SLC8A1 FLRT2 C17orf75 MPPED2 NME7 MANF C11orf87 NR2F2 MGAT4C SPATS1 DOK4 ARHGAP20 ZNF763 CSMD3 GGH TAF8 MTMR2 FAM184A FBN3 CYTH4 GFI1 TRPM7 ID2 EPC2 PROCA1 NAT1 TMEM59 TRIM43 EIF2AK2 SLC19A2 AIDA DIRAS3 ZNF628 SLC6A6 FARS2 ESRRG NEK11 ZPLD1 EBF1 WDR70 LURAP1L ZFR TAC3 BICRA HHLA1 RUMY1 HNRNPLL C8orf89 MGST2 LPP AKR1E2 SUB1 SCN2A EIF3C CCDC85A CHCHD6 SP140 AUH NHLH1 FGF12 SOX5 NLGN3 PTPRT LATS1 MAPK4 MROH1 RGS18 RNASE10 VWA7 TBX4 SLC30A8 CEP164 NRCAM ALPK2 ASH1L CFAP77 TMEM38A VRK1 TFPI2 PTBP2 IDO2 RBM4 DCLK3 DNAAF5 INHBB RUFY1 BRINP1 SLC25A30 CDY1 PCNX2 PDC DMRTA1 ST18 EEF2K ZNF24 ARHGAP32 STEAP1B IRS2 FNDC5 NR1H4 RBFOX2 B3GALT1 FKBP8 GRIP1 HS6ST3 BCOR KCNQ5 SNX7 SPANXN3 KRT80 MIMS2 SARDH BHMT SCHIP1 PLS3 IQGAP2 MVB12B OSGIN2 MATN2 MAGI2 GARIN6 TRPC7 EIF2AK4 SMAD2 OSTF1 FOSB SULF2 PYDC2 TMPRSS2 THOC3 SGMS2 CAPN5 ALLC LRRC3B GBE1 ITPRIPL1 DENND2A WBP1L ADAMTSL1 LRRK1 KDM2A SFTPD RGS6 ATP6AP2 PPM1H SYT15 CSTF2T FLNB SV2C BRINP3 PXDNL PID1 MAPRE1 HSD17B4 EPM2AIP1 GALNT17 SMTNL2 LPL RIT2 PTGER2 CDK5R2 ZDHHC17 RPS4Y2 PRRC2A ANGPT1 PLCXD3 SPOCK3 GALR1 DKK1 UBD CIRBP KCNH8 MAN2A1 NFASC SHROOM3 UBE2U PTH PI4K2B CCL28 RACK1 OR6C1 ATP13A5 CNOT1 TMEM132D TRERF1 NSD1 CAV2 CEPT1 OR4F15 CSNK1G1 TNR SH2D1A CCDC90B TM2D3 LRRTM1 TRIB1 LEPR CD3E N4BP2 CBR1 DHX35 BARX1 LRBA FAM133A PLA2G4A ERG TANC1 GRIK4 IGLL5 SLC25A38 SEPTIN6 PREX1 ALDH1A2 LRRC18 HLF ZBTB38 RRM1 LAMP5 RASEF RCAN2 DNAJB6 NEK10 KCNJ15 IRX4 ADRA1A SEC22A PUS7L CLEC16A ACTR3B SNX18 PKIA ADAMTS19 EIF4G2 ZNF638 CDH12 RNF217 SLC15A4 TMEM117 PIP5K1B RGS17 TENM3 ZFHX3 ATRX UTP6 HYDIN RALA ACVR2A ADAMTS1 B3GALT2 PCDH11Y CTIF CFAP47 SULT2B1 DTNA RYR1 MAOA MLANA DACH2 ARID1B PRH1 RGMA IFNG NSMAF CHD1L BCL10 CACNA2D3 FOXO3 KCNE4 TAMM41 FCRL1 DNAJB9 NLGN1 SLF1 KCP LYPLAL1 SNRPN PLEKHA7 PPEF1 FNDC3A MTARC2 UMAD1 UTP23 GPR55 NCKAP5L RIOK2 ICOS TMEM178B FOXL2NB ZNF644 ANK1 PRKCH NCAPH PAX3 PPP1R36 RAD18 ALDH8A1 SOS1 PLCH1 PKD2 KHDRBS3 COL3A1 CBLB POFUT3 MS4A8 SMIM10 KLF12 SH2D6 NRROS ACTN1 BARHL2 NOL4 GNB4 HEXIM2 SMAD6 HEPH HMGCLL1 RSPH1 HCN1 AGBL1 LCORL CHD4 ABCE1 CIAPIN1 ZC3H12B EIPR1 CDH2 EPHA6 FOXB2 ALK MMP16 TSPAN17 PCDH15 ITGB5 COL23A1 CPEB4 SOX11 CYBB PARG CFTR PHLDA3 DCLK2 CLDN14 TNRC6C FDX1 GADD45A LARGE1 TCF7L2 CCDC71L PDPN ADGRG2 WDR82 SMC3 HEPHL1 SLC25A13 SGCD FGF14 NOXRED1 OR2T29 F10 GYPE DMXL2 SMOC2 RFPL4B RPS6KA2 OTULIN C16orf82 RIF1 KCTD16 DAZ4 RALGPS1 HBP1 AGMO CAGE1 SEMA5B IL7 TRIL MGST1 NRXN3 TRIM44 HDGFL3 SND1 PJVK FYN SLC14A2 SOX3 GSDME ZNF114 ZNF385D NOAZFP PEDS1-UBE2V1 USP47 HNRNPD PTP4A1 CHST15 FBXO46 IMPG2 TXN2 FBXO16 PLPPR5 ABCC11 NEBL STC1 FAM78B ATP6V1C1 PLEKHA5 UBE2D4 ZBED1 ZFHX4 LYRM7 CLDN24 TRRAP WHAMM DAXX MYO16 NEGR1 TMEM150B VPS13D ZDHHC14 RBM47 ZNF385B MMADHC PRR16 RASA3 NEU3 CNGB3 MAGEA10 ANO5 COCH KDM6A SPANXN1 QTMAN MAPK1 ANKEF1 SYT4 ANKRD46 HK2 RP2 MTF2 SLC38A2 AADACL3 IFNLR1 QPCT MDM4 TBL1X PPARGC1A AJAP1 PPP2R2B RPS6KC1 TPPP TFPI RGS7BP RIOK3 GPR101 NUP85 CUX2 SPAG16 DDX10 NPNT ZFP42 PIK3R1 NAV3 ITPR1 CXXC1 PPME1 PRP4K HACE1 TAT PROKR2 PLXNA2 GNAI3 NUBPL BTRC DUSP14 WTAP MITF SACK1B MYO7B CAPSL CDH22 FGF7 MGAT4A CNFN ANKRD53 CELF1 POTEB EDA PKHD1 NEDD4L PARD3 RIPOR2 PKP2 NFIL3 AP2A1 LRRC4C DNER CPLX1 POTEC GLCE PPP1R15B ZNRF1 MSRA ETV1 XYLT1 FTHL17 FSTL3 ABTB2 KPNA1 PEA15 TMEM230 CMC1 KMT2C SLC16A7 ZIC3 PPP4R3C MDM2 ADAMTS9 TENT4B KIF2A NLRP14 CPSF4 CC2D2B CCSER1 ST8SIA3 CDC42BPA ARFGAP1 CASD1 DEFB131A SRPK2 UBASH3B CDH6 GRAP2 KLHL36 SEMA3A ZNF709 PPP2R2A BTBD7 USP46 ANOS1 PDCD10 NCKAP5 TCL1A BCAT1 HPSE2 DGCR2 EBF2 ACOXL TMCO1 SLC45A1 RHCE DPYSL5 PRL ERC2 SYK CCDC81 DAP USP20 PTOV1 IP6K2 PMFBP1 B3GAT2 DLG2 SPMIP6 VPS11 CLK4 CSNK1A1L PKP4 RAB2A ESRRB TARS3 BMPER SOX30 NHLRC2 NDUFS6 KCNG1 GC RBPMS ATP5MC3 C20orf204 CD4 SLC22A15 PRR5L FGF16 PITX2 FCHSD2 TBPL2 KCNA2 YTHDC2 RBMXL3 TAF1 ACOT7 CDH7 ATP1B1 SHISA6 CNTN3 SERPINI2 SOX14 VIP VCAN NR3C2 PSPH DDX5 P3H4 IL36G TSPYL5 BPTF RNASE3 PLXNA1 TNXB PIK3CB DMD ZNF431 ATP6V0C FAM241A HNF1A TNFAIP6 ANK2 PXYLP1 OTP B4GALNT3 SUPT3H PLEKHG1 KCNQ2 LPGAT1 ALX1 GLRA2 BACH2 SHLD1 STMN1 SNX30 GATA4 TEAD1 CRYGD OR2T8 NFATC2 AP5Z1 MTX2 GALNT10 CER1 WDR3 PDE6B PSMF1 ZNF280B CDADC1 FAM186B SLC44A2 CORO2B RIMBP2 RORB TPRA1 RORA TSHZ2 NSG1 MSX2 SLCO4C1 ZNF544 NXPE4 BTG2 SH3BGRL CCZ1B PHYHIPL ANKRD36B IQSEC2 NMT2 UNC5B COX6C ADTRP WDR20 FABP1 HSPH1 RGS2 KLHL4 EIF5A2 TSBP1 CFAP20DC KRTAP8-1 CERCAM TLR1 EN1 SYNDIG1 ZNF80 ADAMTS2 THSD7B NAMPT SHE DEPDC1 ZHX3 KIAA1217 GNAI2 GFRA2 KDM6B TYRP1 SUN2 OGFRL1 PNRC1 RAB11FIP5 EPB41 LRRC37A3 GPR141 NFIC GALK1 SLC30A5 CCR1 CASK TRIR SUCLA2 TANC2 USP12 SPON1 FBXO33 CNOT6L BCKDHB DEFB108B NOX3 MDGA2 RYR2 RGPD4 TPM4 TRAPPC9 LVRN IGFBP7 ZNF622 PLAAT1 HMCN1 NOMO3 CHN2 FAT3 PHLDA2 WWC2 SQOR TAS1R2 INPP4B AK7 TBC1D1 ACTBL2 ACSF3 FBXW7 SNX20 BMPR2 NXPE2 HS3ST1 CMSS1 OR13C3 XYLB LINGO1 KCNG4 KCNC4 ANKRD55 RAD23B CARD18 SUPT20HL2 KIRREL3 LDLR LYRM4 ARHGAP8 TUBE1 FAM47B TMOD2 SLC35B3 TBX3 FLACC1 KMT5B CLDN20 CALHM3 SPEF2 SOX2 UQCRFS1 CHD6 ANK3 L1TD1 MRPL32 CASTOR1 FLT1 GPC4 C1QTNF3 FECH KCNK2 NAB1 PDE8A INSC SLC38A1 GLT8D2 CC2D2A RASA2 ALG10 RTL9 PTPRG REPS2 ETDB BANF2 WT1 NCOR2 IMMP2L C12orf75 RREB1 SENP7 NLN PSMD7 GRIA1 ADAMTS18 LAPTM4A CLEC11A C4orf33 SUPT6H LAMA3 GPAM RPH3A CCND1 KLHL24 RRBP1 FTO RDH10 TACC1 SHISA2 ZBED8L DLGAP4 RCN1 PRRT1 MESD ITFG1 SEMA3D SKI RAP1B NTN1 GPATCH2 TBCC IL1RAPL1 FSIP2 TMC3 SALL1 IL20RB TRIO HOXA3 ADAMTS3 ELP3 OLFML2A LRRC37A OR2G6 DPF3 SMDT1 RALYL GLRA3 GM2A RIN3 WDR17 ARHGEF16 DYNC2H1 ZNF479 TIAL1 SMOC1 DIPK2A CLIC5 ADCK1 TLR4 COL4A1 PABPC1 HADHA NXPH1 KCNB1 SVIL VPREB1 MPDZ NPBWR1 HAO1 MEP1B GPHN TOX CAPN13 CHMP4C SLAMF7 UBR4 SLC46A3 VCX2 KIAA0040 SNX32 PIP4K2A LRFN5 NSF TLR5 SCAF4 USP44 POMGNT2 CRADD CLEC10A EHBP1 LRRCC1 KIT ARHGAP6 LSM14A DCAF8L1 NTNG1 PLA2G2A TAOK3 TSGA13 TLE4 SMKR1 UACA ATP2B2 ALDH9A1 PRCP RFXAP SPAG9 COMTD1 GML MED15 KRT2 C1orf94 TMEM26 MAL2 PDZRN3 PAK5 DOCK8 ATRNL1 SCARA5 ADGRA3 ALS2CL TRIM67 DNAH8 TMEM132B STK32B RPN1 FKBP15 ABCB7 AKR1C2 FEM1C STPG4 SFRP1 THSD7A GRIK2 TM4SF1 CDH3 FOXP4 ADAMTSL3 UXS1 CTNND2 OXCT1 FIGN GET3 TPST1 GCNT4 EPDR1 RWDD1 NBAS PTPRD KCNJ2 PTPRS TTC7B JARID2 BTG3 PDE5A F9 RBBP8NL NUS1 GALNT8 F3 UNC93B1 AGTPBP1 TAF12 NEDD1 P3H2 GIGYF1 BRCC3 ADD3 FSCN1 SLC27A2 RUMY4 CNTN5 CDKN2A CDC14C WDR12 PRDM5 ZFAND2B EGLN1 UBE2E3 COBL TMEM68 SVOPL CAMLG HDX FAN1 PRPSAP2 BSX PCDH7 TNNI3K DDX42 LMBRD1 MTX3 KDM5B RBM3 KCTD1 KRT76 ELL2 SNAI2 IQCJ-SCHIP1 DENND5A CD86 ARL2BP C18orf54 DDX55 POM121L12 STIM2 CACNA1S CT45A1 KIF5A FHIT MME KDM5D PBLD NTRK2 EDN2 ZC2HC1C EMCN LPO TGIF2LX LPAR1 NARF TOR3A SYBU RARB INTS8 CHRNA9 PRKCA FOXC1 PSME4 SPHKAP RBM34 PAX6 USP7 LGALS9B FNBP1L DYNC1LI1 RNF128 L3MBTL3 PDHA1 KREMEN2 LIPI TACC2 FAM76B SLC35F3 ALMS1 SLC25A5 MBOAT1 RAPSN DOK6 BEST3 RUMY2 GABBR2 PTPRU SGIP1 GNS CRYBG1 USP25 ATE1 SERP2 TRA2B SYNE2 FCRL3 BOD1 TTC3 USP26 PFDN4 OPRM1 KCNMB4 IRX3 PATJ PIK3C2G ARX MPEG1 TASOR MARCHF5 NEDD9 CPQ ZNF250 ADCY8 PPY HLX DCN FOSL2 TP63 EPB41L1 ZNF451 FCRL4 FASLG MTUS2 SLTM SMARCA1 GHR TMTC2 PVALEF ROBO1 FIBCD1 CDYL ATP8A2 FAAH2 FAM13A DAOA TMEM200A TMEM252 GAD2 GFRA1 PRDM11 SHB AFTPH CCDC93 CTDSPL CELSR3 CHRNB2 PRPS2 CDRT4 MAU2 MYLK2 GPAT3 HNF1B CELSR1 CNTN4 WDR72 ROBO2 KIF26B GRIA3 TCERG1L SBSPON ANKRD62 MICAL2 NDFIP1 FAM111B
Column: ppat.1013524.s002.xlsx-YY1_and_TFAP2-Unnamed_18

Genes (29): TASOR CCNL2 LRRC37A3 ZNF507 KDM2A ZDHHC17 GNAI2 H4C5 WSB1 PRPF38B LATS1 AKAP8L OXA1L ID3 SCAPER ZNF764 TRIR CNOT1 ATG4B PPP1R15B JARID2 RIF1 NONO VPS11 SMC3 USP7 FUBP1 AIP LYRM4
Column: ppat.1013524.s004.xlsx-32_CSs_VS_YY1_and_TFAP2A_CHIP-ENSEMBL; ppat.1013524.s004.xlsx-32_CSs_VS_YY1_and_TFAP2A_CHIP-SYMBOL

Genes (39): FUBP1 AIP AKAP8 PRPF38B ZNF507 USP7 TASOR TRIR OXA1L LYRM4 ZDHHC17 DAXX LATS1 KDM2A SPIN4 ACO2 JARID2 CIAPIN1 AKAP8L PTP4A1 ZNF574 SMDT1 ATL2 ID3 VPS11 ZFR RIF1 ZNF764 NOLC1 LRRC37A3 NONO SMC3 PPP1R15B KANSL2 WSB1 SCAPER CCNL2 ATG4B GNAI2
Column: ppat.1013524.s004.xlsx-42_CSs_VS_YY1_and_TFAP2C_CHIP-ENSEMBL; ppat.1013524.s004.xlsx-42_CSs_VS_YY1_and_TFAP2C_CHIP-SYMBOL

Genes (226): CTRL HOMER2 TMEM18 HNRNPUL1 GCFC2 RPS6KA2 MMADHC KCNJ16 ZNF703 PIP5K1B PHF12 HLA-C EIF4G2 CAMLG GNAI2 TM9SF2 HYDIN ING4 ZBTB38 PPP1R36 MCM5 MAPK4 SGMS2 ANAPC10 TMEM59 CIRBP KDM5C SCAPER WDR82 SMC3 ZDHHC17 NOLC1 GATB C16orf96 TBX4 CTLA4 AP4S1 TFCP2L1 DOCK11 ALLC BHMT CASD1 SS18 PPP1R15B RGS6 CCDC85A PRPF38B TOM1L1 PTP4A1 IWS1 NUP50 KANSL2 CRYZL1 KCNA5 DLG2 BPTF IP6K2 RBM12 BRD4 ASMT TM4SF1 ATP6V0C ILF3 HNF1B RTL9 THOC2 SYBU CBX8 PCM1 PTPRG ICE1 TNFRSF19 RAB1A KIF1A PNRC1 DMRT1 CDH18 KCNE4 TASOR YTHDC2 PSMF1 UBE2K AIP CACNA2D3 NKX2-2 CIAPIN1 PCSK5 RBM3 AKAP8L NFIC NDUFS6 FAM193B ACO2 LRRC37A3 GET3 TAF4 WSB1 ZNF768 UBD ZNF207 EMG1 CCN6 CNOT1 GNAI3 ANP32A AFTPH SLC23A2 DENND2A MTAP PRR5L OXA1L BTBD7 SCAND1 TRIR PRKCA CDKAL1 ITGBL1 ZNF574 PPP2R2A FHIT TCF7L2 EXOC6 CPLX1 CRYBG1 SIAH3 KDM2A MRM1 H4C5 LIPI PPFIA4 DEFB108B PWP1 SLC27A6 EGR4 ATP9A DYNC1LI1 RAPSN ATRX PRMT2 SMDT1 ZNF585A RNF169 DAXX INTS8 TAF3 CD4 AKAP8 LATS1 RBX1 ZNF764 ATP6V1C1 RAP1B GALC EPC1 RIF1 NOVA1 ZNF507 COQ5 ATF4 PPP6R2 KCNT2 GNPDA1 SGIP1 FEM1A ZNF638 CHD6 TIAL1 ASH1L MESD MTF2 ZFR UIMC1 CCDC71L TENT5D OR6C1 GPR150 ABHD12 TRA2B IGF2BP1 BTBD2 LYRM4 TRIM9 SEMA3D PRAG1 CCL28 KCNB1 MAU2 LPO ROBO1 TARDBP ID3 STK11 C18orf54 JARID2 GRM1 CHL1 LDB2 PBLD NUP35 RUFY1 USP7 LGR6 VPS11 ACSF3 BEX2 ING2 RALY NR3C1 FUBP1 ATL2 WTAP CHRNA9 PRRC2A FYN NONO HEXIM2 HNF1A UBE2G1 BCAS1 GDI2 CCNL2 SPIN4 NRN1 SHB MYO5A ATG4B
Column: ppat.1013524.s004.xlsx-264_CSs_VS_YY1CHIP-ENSEMBL; ppat.1013524.s004.xlsx-264_CSs_VS_YY1CHIP-SYMBOL

Paper: PMC12445741 (part 2 of 2)
